Paper: PMC7959530 (part 5 of 6)
Gene lists read by software from the paper's tables and supplementary files (Rummagene). Names were converted to human gene symbols, whatever the organism studied; row order is not kept.

Column: pnas.2009206117.sd01.xlsx-TF_Enrich_vs_Inhibition_173-Enrichment_946
Genes (908): AAAS, AARS1, ABCD3, ABCE1, ABCF2, ABI1, ACACA, ACAT1, ACBD3, ACLY, ACP1, ACSL3, ACTB, ACTN4, ACTR3, ADAM10, ADAR, ADD1, AGK, AHCY, AHCYL1, AHNAK, AIFM1, AIMP2, AK2, AKAP1, AKAP8, AKAP8L, ALDH18A1, ALDOA, ALYREF, AMOT, ANP32A, ANTXR1, ANXA11, ANXA2, ANXA6, ANXA7, AP2B1, AP2M1, API5, APLP2, APOBEC3C, APRT, ARF4, ARF6, ARFGAP1, ARL1, ASH2L, ASNS, ATAD1, ATAD3A, ATAD3B, ATL2, ATL3, ATP1A1, ATP1B1, ATP1B3, ATP2A2, ATP2B1, ATP5F1A, ATP6V0A1, ATP6V0D1, ATP6V1A, ATP6V1B2, ATP6V1G1, ATP6V1H, ATXN2L, BAG2, BAG4, BAG5, BAZ1B, BCAM, BCAP31, BCAS2, BCLAF1, BMS1, BOP1, BRAT1, BRIX1, BSG, BTN2A1, BUB3, C1QBP, C1orf35, C8orf33, CACYBP, CADM1, CADM4, CALR, CANX, CAP1, CAPRIN1, CAPZA1, CAPZB, CARM1, CBX5, CCDC124, CCDC47, CCDC86, CCT2, CCT3, CCT4, CCT5, CCT6A, CCT7, CCT8, CD151, CD276, CD44, CD47, CD55, CD58, CD81, CD9, CD99L2, CDC37, CDC42, CDC50A, CDC5L, CDH2, CDK5RAP3, CELF1, CFL1, CHAF1A, CHCHD3, CHD4, CHERP, CHORDC1, CIRBP, CISD2, CKB, CLCC1, CLPB, CLTA, CLTB, CLTC, CNBP, CNN2, CNN3, CNNM3, CNNM4, CNOT3, CNP, CNTN1, COIL, COMT, COPA, COPB1, COPE, COPS2, CORO1C, COXFA4, CPM, CPNE3, CPOX, CPSF6, CPSF7, CRKL, CS, CSDE1, CSE1L, CSNK2A2, CSTF3, CTBP2, CTNNA1, CTNNB1, CTNND1, CTPS1, CTTN, CUL4B, CXADR, CYB5B, CYB5R3, CYCS, DAG1, DAZAP1, DBN1, DBNL, DCTN2, DCTN4, DDRGK1, DDX1, DDX17, DDX18, DDX21, DDX24, DDX39B, DDX3X, DDX46, DDX5, DDX52, DDX6, DHX15, DHX36, DHX9, DKC1, DLD, DLG1, DNAJA1, DNAJA2, DNAJC11, DNTTIP2, DRG1, DSC3, DSG2, DSP, DSTN, DTNA, ECE1, ECHS1, EDC3, EDC4, EEF1A1, EEF1B2, EEF1D, EEF1G, EEF2, EFNB1, EFTUD2, EGFR, EIF2A, EIF2AK2, EIF2S1, EIF2S3, EIF3A, EIF3D, EIF3E, EIF3G, EIF3H, EIF3I, EIF3J, EIF3L, EIF3M, EIF4A1, EIF4A3, EIF4B, EIF4G1, EIF4H, EIF5, EIF5A, ELAVL1, ELMOD2, EMB, EMD, ENO1, ENPP1, EPB41L2, EPB41L3, EPB41L5, EPHA2, EPHA7, EPHB2, EPRS1, ERH, ESYT1, ETF1, EWSR1, EXD2, EXOSC3, EZR, F11R, F2, F5, FAF2, FAM120A, FASN, FBL, FBLN1, FERMT2, FHL1, FIP1L1, FKBP10, FKBP4, FKBP8, FLNA, FLRT3, FMR1, FTSJ1, FUBP1, FUBP3, FUS, FXR1, FXR2, G3BP1, G3BP2, GANAB, GAPDH, GART, GDI2, GEMIN5, GIGYF2, GLRX3, GNA11, GNAI2, GNAI3, GNAQ, GNAS, GNB1, GNB2, GNL2, GNL3, GOLGA5, GOT2, GPATCH4, GPC3, GPC4, GPC6, GRB2, GTF2I, GTPBP4, H1-3, H1-4, H1-5, H2AC20, H2AX, H2BC26, HADHA, HBS1L, HCCS, HCFC1, HDAC1, HDAC2, HDLBP, HEATR1, HGS, HMOX2, HNRNPA0, HNRNPA1, HNRNPA2B1, HNRNPA3, HNRNPAB, HNRNPC, HNRNPF, HNRNPH1, HNRNPH2, HNRNPH3, HNRNPL, HNRNPM, HNRNPU, HNRNPUL1, HNRNPUL2, HPRT1, HSD17B10, HSD17B11, HSD17B12, HSDL1, HSP90AA1, HSP90AB1, HSP90B1, HSPA4, HSPA4L, HSPA5, HSPA8, HSPA9, HSPD1, HSPH1, HTATSF1, IARS1, IGF1R, IGF2BP1, IGF2BP3, IGSF8, IK, ILF2, ILF3, IMMT, IMPDH2, INA, INSR, IPO5, IPO7, IPO9, IQGAP1, IRS4, ITGA2, ITGA5, ITGA6, ITGAV, ITGB1, JAM3, JUP, KCTD12, KHDRBS1, KHSRP, KLRG2, KPNA1, KPNA3, KPNA4, KPNB1, KRI1, KTN1, LAMB1, LAMTOR1, LAMTOR2, LARP1, LARP4, LARP7, LAS1L, LASP1, LBR, LDHA, LDHB, LGALS3, LIMA1, LIN28B, LMAN2, LMNA, LMNB1, LMNB2, LPCAT1, LRCH2, LRPPRC, LRRC1, LRRC4B, LRRC59, LRRFIP1, LSM12, LSR, LUC7L2, LYAR, LYN, MACROH2A1, MAP4, MAPRE1, MAPRE2, MARCKS, MATR3, MAVS, MCAM, MCTS1, MDC1, MDH2, METAP1, MGST3, MICU1, MKI67, MMP15, MOXD1, MPRIP, MPZL1, MSI2, MT-CO2, MTA2, MTARC1, MTCH1, MTCH2, MTDH, MYADM, MYBBP1A, MYH10, MYH9, MYL6, MYO1B, MYO1C, NAA40, NAP1L1, NAPA, NAT10, NCBP1, NCOA5, NCSTN, NEFL, NEFM, NHP2, NKRF, NOL11, NOL8, NOL9, NONO, NOP56, NOP58, NOTCH2, NPM1, NPTN, NRP1, NSDHL, NSUN2, NUCLEOLIN, NUDC, NUDT21, NUMA1, NUP107, NUP133, NUP153, NUP160, NUP205, NUP214, NUP50, NUP62, NUP85, NUP93, NUP98, NVL, NXF1, OAT, OCIAD1, OCLN, OSBP, OSBPL8, OSBPL9, OTUB1, P4HB, PABPC1, PABPC4, PAICS, PAIP1, PALS1, PARP1, PCBP1, PCDH7, PCMT1, PCNA, PDCD5, PDCD6, PDCD6IP, PDHA1, PDHB, PDIA3, PDIA4, PDIA6, PDLIM5, PEF1, PFN1, PGAM5, PGD, PGRMC1, PGRMC2, PHB1, PHB2, PHF6, PHGDH, PIP5K1A, PKM, PLAA, PLRG1, PLS3, PLXNB2, PMPCB, PNN, PODXL, POLR2A, POLR2B, POP1, POR, PPA1, PPA2, PPIA, PPIB, PPIL4, PPP1CA, PPP1R12A, PPP1R9B, PPP2R1A, PRDX1, PRDX2, PRDX3, PRDX4, PRDX6, PREB, PRKAR2A, PRKDC, PRMT1, PRMT3, PRNP, PROCR, PRP4K, PRPF19, PRPF38B, PRPF40A, PRPF8, PRPS1, PSIP1, PSMA4, PSMC2, PSMD2, PSME1, PSME3, PSPC1, PTBP1, PTGFRN, PTK7, PTPN1, PTPN11, PTPRF, PTPRG, PTPRK, PTRH2, PUF60, PUM1, PVR, RAB13, RAB14, RAB18, RAB1A, RAB1B, RAB2A, RAB35, RAB5B, RAB5C, RAB6A, RAB7A, RABL3, RAD21, RALA, RALY, RAN, RANBP2, RANGAP1, RARS1, RBBP7, RBM10, RBM17, RBM22, RBM25, RBM27, RBM28, RBM3, RBM4, RBMX, RCC1, RCC2, RECQL, RFX1, RHBDD2, RHOA, RIF1, RINT1, RNH1, RP2, RPA1, RPA2, RPF2, RPL10, RPL10A, RPL12, RPL13, RPL13A, RPL14, RPL15, RPL18, RPL18A, RPL21, RPL22, RPL23, RPL23A, RPL24, RPL26, RPL27A, RPL3, RPL30, RPL32, RPL34, RPL36A, RPL4, RPL5, RPL6, RPL7, RPL7A, RPL8, RPL9, RPLP0, RPN1, RPN2, RPRD1A, RPS10, RPS11, RPS12, RPS15, RPS16, RPS18, RPS2, RPS23, RPS27, RPS27A, RPS3A, RPS4X, RPS5, RPS6, RPS7, RPS8, RPS9, RPSA, RRAGC, RRBP1, RRM1, RRP1B, RRP7A, RRS1, RSL1D1, RTN4, RTN4RL2, RUVBL1, RUVBL2, SACM1L, SAFB, SAFB2, SAP18, SART1, SCAF11, SCAMP3, SCAMP4, SCARB1, SCFD1, SCRIB, SDCBP, SEC13, SEC22B, SEC23A, SEC23IP, SEC24C, SEC61A1, SEC63, SERBP1, SF1, SF3A1, SF3A3, SF3B1, SF3B2, SF3B3, SF3B4, SFPQ, SFXN1, SHISA2, SHMT2, SLC12A2, SLC16A1, SLC1A5, SLC25A5, SLC29A1, SLC38A2, SLC39A10, SLC39A14, SLC39A6, SLC3A2, SLC4A7, SLC7A1, SLC7A5, SLIT2, SLITRK5, SMARCA5, SMARCC1, SMPDL3B, SNAP23, SNAP29, SND1, SNRNP200, SNRNP40, SNRNP70, SNRPA, SNRPB, SNRPE, SNTB2, SNW1, SNX27, SNX9, SON, SPCS2, SPTBN1, SPTLC1, SPTLC2, SRI, SRP68, SRPK1, SRPRB, SRRM1, SRRM2, SRRT, SRSF1, SRSF3, SRSF5, SRSF7, SRSF9, SSRP1, ST13, STAG2, STAU1, STIP1, STRAP, STRBP, STRN, STX12, STX5, STXBP3, SUGP2, SUGT1, SUPT16H, SUPT5H, SUSD5, SYNGR2, SYNJ2BP, TAF15, TAGLN2, TARDBP, TARS1, TASOR, TBCB, TBL2, TBL3, TCP1, TECR, TES, TEX10, TEX264, TFG, TFRC, THOC2, THOC6, THRAP3, TIA1, TIAL1, TIMM50, TJP1, TJP2, TLN1, TMEM209, TMEM33, TMEM43, TMOD3, TMPO, TMX1, TNFRSF10B, TNPO1, TOMM40, TOP1, TOP2A, TOP2B, TOR1AIP1, TP53, TPBG, TPM3, TPX2, TRA2A, TRA2B, TRAP1, TRIM25, TRIM28, TRIP12, TRIP6, TRMT1L, TSG101, TSLIG3A, TSLIG3B, TSPAN6, TTC1, TUBB, TUBB4B, TUFM, TXN, TXNL4A, U2AF2, U2SURP, UBA1, UBAP2L, UBE2M, UBTF, UBXN4, UFL1, ULBP2, ULBP3, UNC5B, UPF1, UPF3B, UQCRC1, USP10, USP15, VAMP7, VAPB, VCAN, VCP, VDAC1, VDAC2, VDAC3, VIM, VTA1, WASF2, WDR36, WDR43, WDR6, WDR75, WTAP, XPO1, XPO5, XRCC5, XRCC6, XRN2, YBX1, YES1, YWHAB, YWHAE, YWHAG, YWHAH, YWHAQ, YWHAZ, ZC3H14, ZC3HAV1, ZC3HAV1L, ZCCHC8, ZFPL1, ZFR, ZMPSTE24, ZMYM3, ZNF207, ZNF280C, ZNF326, ZNF512, ZW10, ZYX

Column: pnas.2009206117.sd01.xlsx-TF_Enrich_vs_Inhibition_173-Inhibition_180
Genes (171): ACACA, ACIN1, ACTB, ADD1, AHNAK, AKAP1, AP2M1, ARF6, ARFGAP1, ATL2, ATL3, ATP6V0A1, ATP6V1A, BAZ1B, BCAS2, BMS1, BOP1, BUB3, C1orf35, C8orf33, CAPZB, CARM1, CCT3, CCT6A, CCT7, CDC5L, CHAF1A, CLTB, CNBP, CNN2, CNNM3, CPSF6, CPSF7, CS, DCTN2, DDX1, DDX24, DDX39B, DDX42, DDX5, DDX52, DHX15, DNAJA1, DNAJA2, DNTTIP2, ECE1, EIF2AK2, EIF3I, ELMOD2, EPB41L2, EPB41L5, ERH, ESYT1, EXOSC3, FKBP8, FTSJ3, G3BP2, GART, GEMIN5, GNA11, GNAI2, GNAI3, GNB1, GNL2, GPATCH4, GRB2, GTF2I, H1-4, H1-5, HDAC1, HDLBP, HMOX2, HNRNPA1, HNRNPA2B1, HNRNPAB, HNRNPUL2, HSP90B1, HSPA5, HTATSF1, IARS1, IPO5, IRS4, KPNA2, KPNA3, LAMTOR2, LMNA, LPCAT1, LUC7L2, MAVS, MDC1, MICU1, MKI67, NAP1L1, NCBP1, NCOA5, NCSTN, NUP153, NUP50, NXF1, OCIAD1, PARP1, PCBP1, PCNA, PDIA4, PDLIM1, PGAM5, PGRMC1, PHF6, PLRG1, POLR2A, POP1, PPA2, PPIL4, PRMT1, PRPF38B, PRPF40A, PRPF8, PSMA4, PTPN1, PUM1, RAB13, RAB35, RALY, RANGAP1, RBM17, RBM27, RIF1, RPA1, RPA2, RPL21, RPL32, RPL7, SART1, SCAMP3, SDHA, SLC12A2, SLC39A14, SLC4A7, SLIT2, SNRNP200, SNRNP40, SNRPD2, SNTB2, SNX27, SON, SRRM1, SRRT, STAU1, STRN, SUGP2, SUPT5H, SYNGR2, TARDBP, TASOR, TLN1, TMPO, TOP2A, TOP2B, TPX2, TRIP6, TSLIG3B, TXNL4A, UBXN4, UQCRC1, USP10, USP15, WASF2, WTAP, YES1, ZCCHC8, ZNF280C

Column: pnas.2009206117.sd01.xlsx-TF_Enrich_vs_Inhibition_173-Overlap_173
Genes (164): ACACA, ACTB, ADD1, AHNAK, AKAP1, AP2M1, ARF6, ARFGAP1, ATL2, ATL3, ATP6V0A1, ATP6V1A, BAZ1B, BCAS2, BMS1, BOP1, BUB3, C1orf35, C8orf33, CAPZB, CARM1, CCT3, CCT6A, CCT7, CDC5L, CHAF1A, CLTB, CNBP, CNN2, CNNM3, CPSF6, CPSF7, CS, DCTN2, DDX1, DDX24, DDX39B, DDX5, DDX52, DHX15, DNAJA1, DNAJA2, DNTTIP2, ECE1, EIF2AK2, EIF3I, ELMOD2, EPB41L2, EPB41L5, ERH, ESYT1, EXOSC3, FKBP8, G3BP2, GART, GEMIN5, GNA11, GNAI2, GNAI3, GNB1, GNL2, GPATCH4, GRB2, GTF2I, H1-4, H1-5, HDAC1, HDLBP, HMOX2, HNRNPA1, HNRNPA2B1, HNRNPAB, HNRNPUL2, HSP90B1, HSPA5, HTATSF1, IARS1, IPO5, IRS4, KPNA3, LAMTOR2, LMNA, LPCAT1, LUC7L2, MAVS, MDC1, MICU1, MKI67, NAP1L1, NCBP1, NCOA5, NCSTN, NUP153, NUP50, NXF1, OCIAD1, PARP1, PCBP1, PCNA, PDIA4, PGAM5, PGRMC1, PHF6, PLRG1, POLR2A, POP1, PPA2, PPIL4, PRMT1, PRPF38B, PRPF40A, PRPF8, PSMA4, PTPN1, PUM1, RAB13, RAB35, RALY, RANGAP1, RBM17, RBM27, RIF1, RPA1, RPA2, RPL21, RPL32, RPL7, SART1, SCAMP3, SLC12A2, SLC39A14, SLC4A7, SLIT2, SNRNP200, SNRNP40, SNTB2, SNX27, SON, SRRM1, SRRT, STAU1, STRN, SUGP2, SUPT5H, SYNGR2, TARDBP, TASOR, TLN1, TMPO, TOP2A, TOP2B, TPX2, TRIP6, TSLIG3B, TXNL4A, UBXN4, UQCRC1, USP10, USP15, WASF2, WTAP, YES1, ZCCHC8, ZNF280C

Column: pnas.2009206117.sd01.xlsx-Known_interactors_LGALS3-Official_Symbol_Interactor_A_and_B; pnas.2009206117.sd01.xlsx-Known_interactors_LGALS3-Known_219
Genes (217): ABCB1, ABCC4, ACP2, ACTA1, ACTA2, ADCY3, ADCY6, ADCY9, AGPS, AGR2, AHCY, AHSG, ALCAM, APP, ATG9A, ATP13A3, ATP1A1, ATP2B4, ATP5F1C, BARD1, BRCA1, BSG, C1GALT1C1, CACNG5, CADM1, CAPN1, CBFB, CCT3, CD109, CD58, CD6, CD63, CD68, CDC5L, CFTR, CHI3L1, CKAP4, CLCN3, CLEC7A, CLNS1A, COASY, COLEC12, COX17, CRIP1, CRX, CRYZ, CSNK1A1, CSNK2A1, CSNK2A2, CSPG4, CTNNB1, CUBN, CYLD, DBI, DDIT4L, DDOST, ECE1, EGFR, ELMOD1, ELN, EMB, ENPP4, ESR2, FBXL4, FCF1, FCGR2A, FCGR2B, FLT4, FN1, FOXA1, GEMIN4, GLB1, GOLGA2, GPR35, GPR52, GPR55, GTF2I, HEG1, HRAS, HRNR, HSP90AB1, HTR2C, IGBP1, IL13RA2, IL31RA, INCA1, IPO5, IPPK, ITGA1, ITGA2, ITGB1, KCTD12, KIAA0319L, KIAA1549, KIF16B, KPNB1, KRAS, LAMA1, LAMA4, LAMB1, LAMC1, LAMP1, LAMP2, LGALS1, LGALS3BP, LGALS9, LGALS9C, LIM2, LNPEP, LPAR1, LPAR2, MAP1LC3A, MAPK3, MCCC1, MCCC2, MCPH1, MEFV, MFAP3, MICA, MMP2, MMP7, MPZL1, MRC2, MUC1, MYH10, MYL12B, MYL6, MYO1E, MYOC, NAP1L1, NCR3, NCSTN, NID2, NPTN, NRAS, OSTM1, P2RY12, PARP1, PAXIP1, PCBP2, PCCA, PDCD6IP, PDHX, PEBP1, PLIN3, PODXL, PPIG, PRPF19, PRPF8, PRR13, PTGFRN, PTPN11, PTPRJ, PTPRK, PTPRO, PTPRZ1, PYHIN1, RAB11B, RAB7A, RNF167, RPL12, RPL35, RPL7A, RPS20, RRAGB, RRAGC, RTN4RL2, RUNX1, SCARA3, SDK1, SDK2, SERINC1, SERINC2, SERPINH1, SLC12A2, SLC12A4, SLC12A6, SLC12A7, SLC15A4, SLC17A5, SLC1A3, SLC1A5, SLC25A5, SLC26A2, SLC30A1, SLC38A9, SLC3A2, SLC46A3, SLC4A2, SLC4A7, SLC60A1, SLC7A2, SLC9A6, SOD1, SPR, SQSTM1, SS18L1, SUFU, SYPL1, TEX35, TMEM179B, TMEM182, TMEM63A, TMPO, TMSB10, TRIM16, TRIM17, TRIM22, TRIM23, TRIM49, TRIM5, TRIM6, TSPAN2, TXN, UBE3A, VIM, ZFTRAF1

Column: pnas.2009206117.sd01.xlsx-Known_interactors_LGALS3-LX-2_248; pnas.2009206117.sd02.xlsx-248_Proteins_PSM_iBAQ-Gene_Symbol
Genes (238): ABCC1, ABCD3, ACTB, ACVR1B, ACVR2A, ADAM10, ADAM15, ADAM9, ADAR, ADIPOR1, AHSG, ALCAM, ALPL, ANO6, ANTXR1, ANTXR2, APLP2, APP, ATP11C, ATP1A1, ATP1B1, ATP1B3, ATP2B1, ATP2B4, ATP6V0A1, ATP7A, ATRN, BANF1, BCAM, BMPR2, BSG, BTN2A1, CADM1, CADM4, CD151, CD276, CD40, CD44, CD47, CD55, CD59, CD81, CD9, CDC50A, CDH2, CDON, CEMIP2, CLDND1, CNNM3, CNNM4, CNTN1, COLEC12, CXADR, DAG1, DCBLD1, DCBLD2, DNASE1L1, DSC3, DSG2, ECE1, EEF1A1, EFNA5, EFNB1, EFNB2, EFNB3, EGFR, ELAVL1, EMB, ENPP1, EPHA2, EPHA3, EPHA4, EPHA7, ERBB2, ERH, F11R, F5, FLRT3, FLVCR1, FUBP3, FZD7, GAS1, GJA1, GNAI1, GNAI3, GNB1, GNB2, GOLIM4, GOLM1, GPC3, GPC4, HLA-B, HNRNPA0, HNRNPD, HNRNPF, HNRNPH1, HNRNPH2, HNRNPH3, HNRNPL, HNRNPM, HSPA8, IFNGR1, IGF1R, IGSF8, IL1RAP, INSR, IRS4, ITGA1, ITGA2, ITGA3, ITGA4, ITGA5, ITGA7, ITGAV, ITGB1, ITIH2, ITM2B, JAM3, KHSRP, KLRG2, LGALS3, LMAN2, LNPEP, LRFN1, LRRC8A, LRRC8D, LSAMP, MARVELD2, MCAM, MDH2, MET, MFAP3, MME, MMP15, MOXD1, MPZL1, MRC2, MXRA8, MYADM, NCR3LG1, NCSTN, NEO1, NKRF, NOTCH2, NOTCH3, NPTN, OCLN, P4HB, PCBP1, PCBP2, PCDH7, PCDH9, PDIA3, PLXNB2, PODXL, PRDX3, PRNP, PROCR, PTGFRN, PTK7, PTPRA, PTPRG, PTPRK, PVR, RAB13, ROBO1, ROR1, ROR2, RPL12, RPL23, RPL30, RPS11, RPS12, RPS27A, RTN4R, SCAMP4, SCARB1, SCARF2, SEMA4D, SERPINC1, SHISA2, SLC16A1, SLC19A1, SLC1A3, SLC1A5, SLC20A1, SLC20A2, SLC23A2, SLC26A2, SLC26A6, SLC29A1, SLC2A1, SLC30A1, SLC35F2, SLC38A1, SLC38A2, SLC39A10, SLC39A14, SLC39A6, SLC3A2, SLC44A1, SLC4A2, SLC4A7, SLC5A6, SLC6A9, SLC7A1, SLC7A11, SLC7A2, SLC7A3, SLC7A5, SLIT2, SLITRK3, SMPDL3B, SORT1, STEAP1, STEAP2, STEAP3, STXBP3, SURF4, SUSD5, SYPL1, TARDBP, TFRC, TGFBR1, TNFRSF10B, TPBG, TSPAN33, TSPAN6, TUBA1A, ULBP2, ULBP3, UNC5B, VASN, VDAC2, VDAC3, WLS, XPR1, ZDHHC5

Column: pnas.2009206117.sd03.xlsx-Proteins-Gene_Symbol
Genes (862): A2M, ABHD14B, ACAA2, ACACA, ACADVL, ACAT1, ACO2, ACTA1, ACTB, ACTBL2, ACTN1, ACTN4, ACTR2, ACTR3, ADAM10, ADH5, AGA, AGTRAP, AHCY, AHNAK, AIP, AK2, AKR1A1, AKR1B1, ALAD, ALB, ALDH9A1, ALDOA, ALDOC, ALOX5, ALOX5AP, ALYREF, AMOT, ANO6, ANP32A, ANP32B, ANPEP, ANXA1, ANXA11, ANXA2, ANXA5, ANXA6, ANXA7, APBB3, APEX1, APOA1, APOC3, APOE, APOH, APP, APRT, ARF3, ARHGAP30, ARHGDIA, ARHGDIB, ARL6IP5, ARPC1B, ARPC2, ARPC3, ARPC4, ARPC5, ASAH1, ATG3, ATL3, ATP1A1, ATP1B3, ATP2A3, ATP5F1A, ATP5F1B, ATP5ME, ATP5MF, ATP5PD, ATP5PO, ATP6V0D1, ATP6V1A, ATXN2L, AZGP1, B2M, BANF1, BCAP31, BIN2, BKGD, BMPER, BPI, BRD9, BSG, BST1, BST2, BTD, BTLA, BTN3A2, BUD31, C11orf58, C19orf38, C3, C5AR1, C8A, C8B, CALR, CAMK2A, CANX, CAP1, CAPG, CAPN1, CAPN14, CAPN2, CAPNS1, CAPZA2, CAPZB, CASP1, CAT, CCL5, CCR2, CCT2, CCT5, CCT7, CCT8, CD14, CD180, CD2, CD22, CD226, CD28, CD300A, CD300LF, CD33, CD36, CD37, CD38, CD3D, CD3E, CD3G, CD4, CD40, CD44, CD46, CD47, CD48, CD5, CD53, CD55, CD58, CD59, CD6, CD68, CD79A, CD79B, CD81, CD82, CD84, CD8A, CD8B, CD9, CD93, CD99L2, CDA, CDC42, CDC50A, CELF2, CES1, CFH, CFL1, CHCHD4, CHIA, CLC, CLDN5, CLEC12A, CLEC1B, CLIC1, CLIC4, CLTA, CLTC, CLU, CNDP2, CNN2, COL18A1, COMT, COPA, CORO1A, CORO1C, COTL1, COX6C, COX7A2, COXFA4, CPM, CPN1, CPPED1, CPVL, CRIP1, CRKL, CS, CSF2RA, CSK, CSRP1, CSTB, CTSA, CTSB, CTSC, CTSD, CTSG, CTSH, CTSS, CTSZ, CUTA, CXCR4, CYB5R3, CYBA, CYBB, CYBC1, CYC1, CYCS, CYRIB, DAZAP1, DBNL, DDT, DDX1, DDX17, DDX39A, DDX5, DHRS7, DHX9, DIAPH1, DNAH5, DNASE1L1, DOK2, DOK3, DPP7, DPYSL2, DPYSL5, DSTN, DYNLL1, ECHS1, EEF1A1, EEF1B2, EEF1G, EEF2, EFEMP1, EFEMP2, EFHD2, EFNB1, EIF3L, EIF4A1, EIF5A, ELANE, EMB, EMILIN1, ENO1, ERP29, ERP44, ESAM, ESD, ESYT1, ETFA, ETHE1, EVI2B, EVL, EWSR1, F11R, F13A1, F2, F2RL3, F5, FBL, FBLN1, FBP1, FCER1G, FCGR1A, FCGR2A, FCGR3A, FCGRT, FCN1, FERMT3, FGA, FGB, FGG, FGR, FHL1, FLNA, FLOT1, FN3KRP, FPR1, FPR2, FTL, FUBP1, FUBP3, FUS, G6PD, GAA, GANAB, GAPDH, GCA, GDI2, GGH, GIMAP1, GIMAP4, GLIPR1, GLIPR2, GLRX, GLRX3, GLUD1, GM2A, GMFG, GNA13, GNAI2, GNAI3, GNB1, GNB2, GNS, GP1BA, GP5, GP6, GP9, GPC6, GPD2, GPI, GPX1, GPX4, GRB2, GRHPR, GSN, GSR, GSTK1, GSTO1, GSTP1, GUSB, GYPA, GYPC, H1-10, H1-2, H1-3, H1-4, H1-5, H2AC20, H2AX, H2AZ2, H2BC18, H2BC21, HADH, HADHA, HBB, HBD, HBG1, HCK, HCLS1, HDGF, HEXA, HEXB, HFE, HINT1, HK1, HLA-A, HLA-B, HLA-C, HLA-DPA1, HLA-DPB1, HLA-DQA1, HLA-DQB1, HLA-DRA, HLA-DRB1, HLA-DRB3, HLA-E, HLA-F, HM13, HMGB1, HMGB2, HMGCL, HMGN2, HMOX2, HNRNPA0, HNRNPA1, HNRNPA2B1, HNRNPA3, HNRNPAB, HNRNPC, HNRNPD, HNRNPF, HNRNPH1, HNRNPH2, HNRNPH3, HNRNPK, HNRNPL, HNRNPM, HNRNPR, HNRNPU, HNRNPUL2, HP1BP3, HRNR, HSD17B10, HSD17B11, HSD17B12, HSP90AA1, HSP90AB1, HSP90B1, HSPA5, HSPA8, HSPA9, HSPD1, ICAM2, ICAM3, IDH2, IFI16, IFI30, IFITM2, IGF2, IGFBP3, IGFLR1, IGLL5, IGSF6, IL16, ILF2, ILK, IMMT, IRF2BP2, ITGA2, ITGA2B, ITGA4, ITGA5, ITGA6, ITGAL, ITGAM, ITGAX, ITGB1, ITGB2, ITGB3, JAM3, KHDRBS1, KHSRP, KLK11, KPNB1, KRT1, KRT10, KRT2, KRT9, KSR1, LAIR2, LAMP2, LASP1, LBR, LCK, LCN2, LCP1, LDHA, LDHB, LGALS1, LGALS3, LGALS9, LGALSL, LHFPL2, LILRA2, LILRA5, LILRB1, LILRB2, LIMS1, LITAF, LMAN1, LMAN2, LMNB1, LMNB2, LPXN, LRP1, LRRC25, LRRFIP1, LSP1, LST1, LTA4H, LTBP1, LTF, LY6G6F, LYN, LYPLA1, LYPLA2, LYZ, M6PR, MACROH2A1, MAPK1, MAPRE3, MAVS, MBNL1, MCCC1, MDH1, MDH2, MGST3, MIF, MLEC, MMRN1, MNDA, MPO, MS4A1, MSN, MT-CO2, MTAP, MTCH2, MTHFD1, MX1, MYADM, MYH9, MYL6, MYO1E, MYO1G, NAGK, NANS, NAP1L1, NAPA, NARS1, NCF2, NCSTN, NDUFV1, NHERF1, NME1, NNT, NONO, NOP56, NPC2, NPM1, NPTN, NUCLEOLIN, NUDT21, OSTF1, OTUB1, P4HB, PABPC1, PAPSS1, PARK7, PARP1, PARVB, PC, PCBP1, PCBP2, PCCA, PCMT1, PCOLCE, PDCD6IP, PDHA1, PDIA3, PDIA5, PDIA6, PDLIM1, PEBP1, PEF1, PF4, PF4V1, PFKL, PFN1, PGD, PGK1, PGLS, PHB1, PILRA, PKD2L1, PKM, PLA1A, PLA2G2D, PLA2G4F, PLAUR, PLBD1, PLCE1, PLD3, PLEK, PLXNB2, PML, PNP, POLR2C, PPA1, PPA2, PPBP, PPIA, PPIB, PPIF, PPP1CA, PPP1R8, PPP2CA, PPP6C, PRCP, PRDX1, PRDX2, PRDX3, PRDX5, PRDX6, PRG2, PRIM2, PRKCB, PRMT8, PRPSAP1, PRSS1, PRSS37, PRTN3, PSMA1, PSMA4, PSMA5, PSMA6, PSMB10, PSMB8, PSMD10, PSME1, PSME2, PTBP1, PTDSS1, PTGES3, PTGS1, PTPN1, PTPN6, PTPRCAP, PTPRJ, QPCT, QSOX1, RAB10, RAB14, RAB1A, RAB1B, RAB27A, RAB27B, RAB32, RAB35, RAB3D, RAB5C, RAB7A, RAC2, RALY, RALYL, RAN, RAP1B, RAP2B, RASA3, RASGRP2, RBM3, RBMX, RCC2, RCSD1, RDH11, RECQL, REEP5, RGS19, RHOA, RHOG, RNASE3, RNASET2, RNH1, RNPEP, RP2, RPA1, RPA3, RPL10, RPL10A, RPL11, RPL12, RPL13, RPL13A, RPL14, RPL17, RPL18A, RPL23, RPL24, RPL27A, RPL3, RPL30, RPL32, RPL34, RPL36A, RPL37A, RPL4, RPL5, RPL6, RPL8, RPL9, RPLP0, RPLP1, RPN1, RPS10, RPS11, RPS12, RPS13, RPS15A, RPS16, RPS19, RPS2, RPS20, RPS21, RPS23, RPS25, RPS27, RPS27A, RPS27L, RPS28, RPS3, RPS3A, RPS4Y1, RPS5, RPS6, RPS8, RPSA, RTF2, RTN1, RTN3, RTN4, RUVBL1, RYR1, RYR2, RYR3, S100A10, S100A11, S100A4, S100A6, S100A8, S100A9, SAMD15, SAMHD1, SCAMP4, SCARB2, SCARF1, SCP2, SCPEP1, SDHB, SDHD, SEC22B, SELL, SELP, SEMA4A, SEMA4D, SEPTIN6, SEPTIN7, SEPTIN9, SERPINA1, SERPINB1, SERPINB10, SERPINB9, SERPINC1, SF3A1, SFPQ, SH3BGRL3, SIGLEC7, SIGLEC9, SIRPA, SIRPB1, SLAMF6, SLC16A1, SLC16A3, SLC25A1, SLC25A3, SLC25A5, SLC25A6, SLC2A1, SLC2A3, SLC3A2, SLC43A3, SLC44A1, SLC44A2, SLC4A1, SNAP23, SND1, SNRNP70, SNRPB, SNRPD2, SNRPD3, SNRPE, SORT1, SRC, SRGN, SRRM1, SRSF3, SRSF6, STAT1, STAT5B, STING1, STIP1, STK10, STOM, STXBP2, SUCLG1, SULT1A1, SYK, SYNCRIP, SYPL1, TAF12, TAF15, TAGLN2, TALDO1, TAPBP, TAPT1, TBXAS1, TDRD6, TES, TG, TGFB1, TGFB1I1, THBS1, THOC6, THOP1, THYN1, TKT, TLN1, TLR2, TM9SF2, TMBIM1, TMEM109, TMEM205, TMEM222, TMEM33, TMOD2, TMPO, TMT1A, TNFRSF13C, TNPO1, TPI1, TPM3, TPM4, TPP1, TRAP1, TREM1, TREML1, TSLIG3B, TSPAN14, TSPAN15, TSPAN9, TSPO, TTR, TUBA1A, TUBA4A, TUBB, TUBB1, TUBB4B, TUFM, TWF2, TXN, TXNDC12, TXNDC5, TXNL1, TXNRD1, UBA1, UBE2I, UBE2L3, UQCRC1, UQCRC2, UQCRFS1, UQCRQ, USP5, VASP, VCAN, VCL, VCP, VDAC2, VDAC3, VIM, VNN1, VNN2, VPS29, VTN, VWF, WARS1, WDR1, WWC3, XRCC5, XRCC6, XRN2, YBX1, YWHAB, YWHAE, YWHAH, YWHAZ, ZDHHC5, ZNF207, ZNF648, ZYX

Column: pnas.2009206117.sd03.xlsx-Unfiltered_691_-_norm-Unnamed_5
Genes (653): A2M, ABHD14B, ACAA2, ACADVL, ACAT1, ACO2, ACTA1, ACTB, ACTN1, ACTN4, ACTR2, ACTR3, ADAM10, ADH5, AGA, AGTRAP, AHCY, AK2, AKR1A1, ALAD, ALB, ALDOA, ALDOC, ALYREF, ANO6, ANP32A, ANPEP, ANXA1, ANXA11, ANXA2, ANXA5, ANXA6, ANXA7, APEX1, APOC3, APOH, APP, ARHGAP30, ARHGDIA, ARHGDIB, ARL6IP5, ARPC1B, ARPC2, ARPC3, ARPC5, ASAH1, ATG3, ATL3, ATP1B3, ATP2A3, ATP5F1A, ATP5F1B, ATP5ME, ATP5MF, ATP5PO, ATP6V1A, ATXN2L, B2M, BANF1, BCAP31, BSG, BST1, BST2, BTD, BTN3A2, C19orf38, C3, C5AR1, CALR, CAMK2A, CANX, CAP1, CAPG, CAPN1, CAPN2, CAPZA2, CAPZB, CASP1, CAT, CCL5, CCT7, CCT8, CD14, CD180, CD2, CD226, CD28, CD300A, CD33, CD36, CD37, CD3D, CD3E, CD3G, CD44, CD46, CD47, CD48, CD5, CD53, CD55, CD58, CD59, CD6, CD68, CD79A, CD81, CD82, CD84, CD8A, CD9, CD93, CD99L2, CDA, CDC42, CDC50A, CELF2, CES1, CFH, CFL1, CHCHD4, CHIA, CLDN5, CLEC12A, CLIC1, CLIC4, CLTA, CLTC, CLU, CNDP2, CNN2, COL18A1, COPA, CORO1A, CORO1C, COTL1, CPVL, CRIP1, CRKL, CS, CSRP1, CSTB, CTSB, CTSC, CTSD, CTSG, CTSH, CTSS, CTSZ, CUTA, CXCR4, CYB5R3, CYBA, CYBB, CYBC1, CYC1, DBNL, DDX1, DDX17, DDX39A, DDX5, DHX9, DIAPH1, DNASE1L1, DOK3, DPYSL2, DPYSL5, DYNLL1, ECHS1, EEF1A1, EEF1G, EEF2, EFEMP1, EIF3L, EIF4A1, EIF5A, ELANE, ENO1, ERP29, ERP44, ESAM, ESD, ESYT1, ETFA, ETHE1, EVI2B, EWSR1, F11R, F13A1, F2, F2RL3, F5, FBLN1, FCER1G, FCGR2A, FCGR3A, FCN1, FERMT3, FGA, FGB, FGG, FHL1, FLNA, FLOT1, FN3KRP, FPR1, FPR2, FTL, FUBP1, FUBP3, FUS, GAA, GANAB, GAPDH, GCA, GDI2, GGH, GIMAP1, GLIPR1, GLIPR2, GLRX, GLUD1, GM2A, GMFG, GNAI2, GNB1, GNB2, GNS, GP1BA, GP5, GP9, GPX1, GPX4, GRB2, GSN, GSR, GSTO1, GSTP1, GUSB, GYPA, GYPC, H1-2, H1-4, H1-5, H2AC20, H2AX, H2AZ2, H2BC18, H2BC21, HADH, HADHA, HBB, HBD, HCLS1, HEXB, HK1, HLA-A, HLA-B, HLA-C, HLA-DPA1, HLA-DPB1, HLA-DQA1, HLA-DQB1, HLA-DRA, HLA-DRB1, HLA-DRB3, HMGB1, HMGB2, HMGCL, HMGN2, HMOX2, HNRNPA0, HNRNPA1, HNRNPA2B1, HNRNPA3, HNRNPAB, HNRNPC, HNRNPD, HNRNPF, HNRNPH1, HNRNPH2, HNRNPH3, HNRNPK, HNRNPL, HNRNPM, HNRNPR, HNRNPU, HNRNPUL2, HP1BP3, HSD17B10, HSD17B11, HSD17B12, HSP90AA1, HSP90AB1, HSP90B1, HSPA5, HSPA8, HSPD1, ICAM2, ICAM3, IDH2, IFI16, IFI30, IFITM2, IGF2, IGFBP3, IGLL5, ILK, IMMT, IRF2BP2, ITGA2, ITGA2B, ITGA4, ITGA5, ITGA6, ITGAL, ITGAM, ITGAX, ITGB1, ITGB2, ITGB3, JAM3, KHSRP, KPNB1, KRT1, KRT10, KRT2, KRT9, LAIR2, LAMP2, LASP1, LBR, LCN2, LCP1, LDHA, LDHB, LGALS1, LGALS3, LGALS9, LGALSL, LHFPL2, LILRA2, LILRB1, LILRB2, LIMS1, LITAF, LMAN1, LMAN2, LMNB1, LMNB2, LRRC25, LRRFIP1, LSP1, LTA4H, LTBP1, LY6G6F, LYN, LYPLA1, LYPLA2, LYZ, M6PR, MACROH2A1, MAPK1, MAPRE3, MBNL1, MCCC1, MDH1, MDH2, MGST3, MIF, MLEC, MMRN1, MNDA, MPO, MS4A1, MSN, MT-CO2, MTAP, MTCH2, MX1, MYADM, MYH9, MYL6, MYO1E, MYO1G, NANS, NAPA, NARS1, NCF2, NCOR2, NDUFV1, NHERF1, NME1, NNT, NOP56, NPM1, NPTN, NUCLEOLIN, NUDT21, OSTF1, OTUB1, P4HB, PABPC1, PARK7, PARP1, PARVB, PC, PCBP1, PCBP2, PCCA, PCOLCE, PDCD6IP, PDHA1, PDIA3, PDIA5, PDIA6, PDLIM1, PEBP1, PECAM1, PEF1, PF4, PFN1, PGD, PGK1, PGLS, PHB1, PILRA, PKM, PLA1A, PLAUR, PLBD1, PLD3, PLEK, PNP, PPA1, PPA2, PPBP, PPIA, PPIB, PPIF, PPP2CA, PRDX1, PRDX2, PRDX3, PRDX5, PRG2, PRG4, PRIM2, PRSS1, PRTN3, PSMA1, PSMA5, PSMB10, PSMD10, PSME1, PSME2, PTBP1, PTGES3, PTGS1, PTPN6, PTPRC, PTPRCAP, PTPRJ, QPCT, QSOX1, RAB10, RAB14, RAB1A, RAB27A, RAB27B, RAB3D, RAB5C, RAB7A, RAC2, RALY, RAN, RAP1B, RAP2B, RASGRP2, RBM3, RBMX, RDH11, RECQL, RGS19, RHOA, RHOG, RNASET2, RNH1, RP2, RPL10, RPL10A, RPL11, RPL12, RPL13, RPL14, RPL17, RPL18A, RPL23, RPL24, RPL27A, RPL3, RPL30, RPL34, RPL36A, RPL4, RPL8, RPLP0, RPLP1, RPN1, RPS10, RPS11, RPS12, RPS13, RPS15A, RPS16, RPS19, RPS2, RPS20, RPS21, RPS23, RPS25, RPS27, RPS27A, RPS3, RPS3A, RPS4Y1, RPS5, RPS6, RPS8, RPSA, RTN1, RTN3, RTN4, RUVBL1, RYR3, S100A10, S100A11, S100A4, S100A6, S100A8, S100A9, SAMHD1, SCARB2, SCARF1, SCP2, SCPEP1, SELENOF, SELL, SELP, SEMA4D, SEPTIN9, SERPINB1, SERPINB9, SERPINC1, SFPQ, SH3BGRL3, SIGLEC7, SIGLEC9, SIRPA, SIRPB1, SLC16A1, SLC16A3, SLC25A3, SLC25A5, SLC25A6, SLC2A1, SLC2A3, SLC3A2, SLC43A3, SLC44A1, SLC44A2, SLC4A1, SNAP23, SNRNP70, SNRPD2, SNRPD3, SOD2, SRGN, SRRM1, SRSF6, STAT5B, STING1, STK10, SUCLG1, SULT1A1, SYK, TAF15, TAGLN2, TALDO1, TDRD6, TES, TGFB1, THBS1, THYN1, TKT, TLN1, TLR2, TM9SF2, TMBIM1, TMEM109, TMEM205, TMEM33, TMOD2, TMPO, TMT1A, TNFRSF13C, TNPO1, TPI1, TPM3, TPM4, TPP1, TREML1, TSLIG3B, TSPAN14, TSPO, TTR, TUBA1A, TUBA4A, TUBB, TUBB1, TUBB4B, TUFM, TWF2, TXN, TXNDC12, TXNDC5, TXNL1, UBA1, UBE2I, UQCRC1, UQCRC2, UQCRFS1, VASP, VCL, VCP, VDAC2, VDAC3, VIM, VNN1, VNN2, VPS29, VTN, WARS1, WDR1, WWC3, XRCC5, YBX1, YWHAB, YWHAE, YWHAZ, ZNF207, ZNF648, ZYX

Column: pnas.2009206117.sd03.xlsx-Unique_peptide_376_-_norm-Unnamed_5
Genes (351): ACADVL, ACTB, ACTN1, ACTR2, ACTR3, ADAM10, ADH5, AK2, ALB, ALDOA, ANPEP, ANXA1, ANXA11, ANXA2, ANXA5, ANXA6, APEX1, ARHGDIB, ARPC1B, ARPC3, ASAH1, ATP1B3, ATP5F1A, ATP6V1A, B2M, BSG, BST1, BST2, BTD, C3, C5AR1, CALR, CANX, CAP1, CAPN1, CAPZB, CAT, CCL5, CCT7, CCT8, CD14, CD180, CD33, CD36, CD37, CD3E, CD3G, CD44, CD46, CD47, CD48, CD5, CD55, CD6, CD84, CD9, CD93, CDA, CDC42, CDC50A, CES1, CFL1, CLIC1, CLTC, CLU, CNN2, CORO1A, CORO1C, COTL1, CSRP1, CTSB, CTSD, CTSG, CTSH, CTSS, CTSZ, CYBA, CYBB, DDX17, DDX39A, DHX9, DPYSL2, ECHS1, EEF1A1, EEF2, EFEMP1, EIF4A1, EIF5A, ENO1, ERP29, ESAM, ESD, ESYT1, EVI2B, EWSR1, F11R, F13A1, F2, F5, FBLN1, FCGR2A, FCGR3A, FCN1, FERMT3, FGA, FGB, FGG, FHL1, FLNA, FPR2, FUS, GAPDH, GDI2, GGH, GLIPR2, GLRX, GMFG, GNAI2, GNB1, GNB2, GP1BA, GP5, GP9, GPX1, GSN, GSR, GSTO1, GSTP1, H1-2, H1-4, H1-5, HADHA, HBB, HBD, HCLS1, HEXB, HK1, HLA-A, HLA-B, HLA-DQA1, HLA-DQB1, HLA-DRA, HLA-DRB3, HMGB1, HMGB2, HMGCL, HNRNPA0, HNRNPA1, HNRNPA2B1, HNRNPA3, HNRNPAB, HNRNPC, HNRNPD, HNRNPH1, HNRNPH2, HNRNPH3, HNRNPK, HNRNPL, HNRNPM, HNRNPU, HP1BP3, HSD17B10, HSP90AA1, HSP90AB1, HSP90B1, HSPA5, HSPA8, HSPD1, ICAM2, ICAM3, IDH2, IFI16, IFI30, ILK, ITGA2, ITGA2B, ITGA5, ITGA6, ITGAL, ITGAM, ITGAX, ITGB1, ITGB2, ITGB3, KHSRP, KPNB1, KRT1, KRT10, KRT2, KRT9, LASP1, LCP1, LDHA, LDHB, LGALS1, LGALS3, LILRB2, LIMS1, LMNB1, LSP1, LTA4H, LTBP1, LY6G6F, LYN, LYPLA2, LYZ, MCCC1, MDH1, MDH2, MGST3, MMRN1, MNDA, MPO, MS4A1, MSN, MYADM, MYH9, MYL6, MYO1G, NANS, NME1, NPM1, NPTN, NUCLEOLIN, P4HB, PARK7, PARP1, PC, PCBP1, PCCA, PDCD6IP, PDHA1, PDIA3, PDIA6, PDLIM1, PEBP1, PECAM1, PEF1, PFN1, PGD, PGK1, PGLS, PKM, PLBD1, PLEK, PPA1, PPA2, PPBP, PPIA, PPIB, PPP2CA, PRDX1, PRDX2, PRDX3, PRDX5, PRG2, PRTN3, PSME1, PSME2, PTBP1, PTGS1, PTPN6, PTPRC, PTPRCAP, PTPRJ, RAB14, RAB5C, RAB7A, RAC2, RAP1B, RBMX, RDH11, RHOA, RHOG, RNH1, RPL10, RPL12, RPL13, RPL14, RPL17, RPL23, RPL24, RPL4, RPL8, RPLP0, RPN1, RPS11, RPS12, RPS16, RPS2, RPS23, RPS27A, RPS3, RPS3A, RPS6, RPS8, RPSA, RTN4, RUVBL1, S100A4, S100A6, S100A8, S100A9, SAMHD1, SCPEP1, SELP, SERPINB1, SIGLEC9, SIRPA, SLC16A3, SLC25A3, SLC2A3, SLC3A2, SLC4A1, SOD2, TAGLN2, TALDO1, TES, TGFB1, THBS1, TKT, TLN1, TLR2, TPI1, TPM3, TPM4, TPP1, TREML1, TSPAN14, TUBA1A, TUBA4A, TUBB, TUBB1, TUFM, TWF2, TXN, UBA1, UQCRC1, VASP, VCL, VCP, VDAC2, VDAC3, VIM, VNN1, VNN2, WARS1, WDR1, XRCC5, YWHAZ, ZYX
